Paper: PMC7428944
Gene lists read by software from the paper's tables and supplementary files (Rummagene). Names were converted to human gene symbols, whatever the organism studied; row order is not kept.

Column: BMRI2020-6353814.nxml--Name
Caption: chosen by the CytoHubba plugin with the Maximal Clique Centrality (MCC) method (Figure 7(b), **Table 3**  Characteristics of the first 25 genes in the PPI network by the MCC methodAGTCDH1GNG11ITPKBMYCHIF1ACD34SCG2SELESCG3IL6CCL2CHRDL1CSF1RBMP4PPBPC3CXCL2CCL19CX3CR1GPR183S1PR1PTGS2ITIH2VEGFC
Genes (16): PTGS2, FOSL1, NFKB1, MYC, MTHFD2, SLC7A11, FHL2, ADM, HIF1A, IL6, PLLP, ROBO1, CHRDL1, NAV2, SLC7A5, CRISPLD2

Column: BMRI2020-6353814.nxml--ID
Genes (25): CCL2, CSF1R, SCG2, MYC, CHRDL1, SCG3, AGT, GNG11, IL6, PPBP, CX3CR1, C3, ITPKB, GPR183, CDH1, ITIH2, S1PR1, VEGFC, CXCL2, PTGS2, CCL19, SELE, CD34, BMP4, HIF1A

Column: 6353814.f3.xlsx-Supplemental_Table_1-Key_TF
Caption: Supplemental Table 3: Eighty-six potential TFs of 235 DEGs predicted from the TRRUST database  Click here for additional data file
Genes (85): ETS1, TCF3, SNAI2, NFKB1, POU5F1, APC, NFIC, CEBPA, WT1, PPARG, YY1, SP1, CEBPD, EGR2, VDR, ERG, KLF4, SNAI1, FOS, STAT1, RB1, MTA1, CREBBP, MYC, SPI1, ZFP36, SIRT1, HOXA10, USF1, REL, REST, PPARA, ZNF300, STAT6, JUN, CREB1, ATF4, EP300, JUND, TP53, HDAC2, NFIL3, SP3, ESR1, NR1I2, KLF6, USF2, TWIST2, BRCA1, PTTG1, HDAC1, STAT3, CTNNB1, ZEB2, PGR, HMGA1, EZH2, ATF2, AHR, AR, STAT4, POU2F1, XBP1, MITF, RUNX1, SRF, HDAC3, RELA, EGR1, CREM, E2F1, ZEB1, TBP, CEBPB, TFAP2A, YBX1, STAT2, FOXO1, NF1, HIF1A, TWIST1, FOXM1, KLF5, MYB, ETS2
